Gene lists read by software from the paper's tables and supplementary files (Rummagene). Names were converted to human gene symbols, whatever the organism studied; row order is not kept.

Genes (82): LILRB1, LAMP3, TREX1, RPL4, IFITM1, CDC42EP2, IMPDH2, SCAMP2, PAK2, SHFL, PLSCR1, CCR1, IFI44, EIF3D, TNFSF10, USP18, MX2, N4BP1, UXT, CTNND1, LGALS9, C3AR1, HINT1, CHMP5, SP110, RPS7, BTN2A2, IFIT5, IFIH1, IRF9, IFI44L, APOBEC3A, NAPA, LY6E, STAT2, TRIM22, MS4A4A, PML, IFI6, FBL, EIF2AK2, HERC5, BST2, ADAMTSL4, IFI35, EHD4, SPATS2L, MX1, IRF7, EEF1B2, OAS3, SIGLEC1, CASP10, ISG15, PARP12, NMI, IFIT3, AGRN, TRIM21, IFITM3, EIF3H, XAF1, IFITM2, IFIT1, PHF11, EIF3L, RPS28, DHX58, OASL, HERC6, IFI16, FGD2, ZBP1, OAS1, SLFN12, RPL13, ADAR, DDX60, RIN2, EEF2, RSAD2, OAS2
Column: 12883_2015_495_MOESM1_ESM.xlsx-Table_2_RR_IFN_induced_genes-Gene_Symbol

Genes (136): MAST4, AKTIP, SEC11A, PLCH2, PTH1R, LDB3, TRMO, MCF2L, REEP2, CDKAL1, PKIA, PLEKHB1, IFI27, EEF2KMT, SNX13, GNB1L, IL23A, MGAM, MPI, EDAR, POT1, ZNF45, DLGAP1, AKAP7, TRDMT1, HKDC1, MYCN, SIRPG, KIAA0586, MBD2, BDH1, ESRP1, LGALS3BP, NR1H2, CYP2J2, NAB1, IQCK, MMP15, ALDOC, RNASEH2B, NBEA, IL12RB1, ATRX, USP46, GYPA, ACACB, CCL2, ATP2A2, ZNF273, PNO1, SPON1, AEBP1, GAL3ST4, COQ7, GAMT, DDX31, SCAMP1, HNRNPU, RPS6KA5, SLC11A2, ZZZ3, ZNF343, CNTNAP2, TRAP1, MMP16, NSMF, GEMIN8, TMEM176B, BCAS4, KCNJ15, FNDC8, CTSB, RNF5, CFAP44, ZNF473, URI1, MUC5B, CDC50B, TRAF3IP2, OLFM1, PRDM10, NFE2L3, SNCA, ZNF510, MTNAP1, SPAG16, ORC3, NRG1, MACROD1, SYNJ2, PRAMEF10, KANK2, MPP2, RHAG, TMEM144, ESR1, BLTP1, ARHGEF10, OSBPL8, VN1R1, CYB5A, CARTPT, ADAM28, FHIT, CDK20, MZF1, NMT2, MSH2, SLC22A2, PLAG1, KLF1, MAPK11, EPCAM, ICOS, MAGEH1, DPP4, CACNA1D, NSG1, PRSS22, HAMP, ZNF43, SPTBN1, SOAT2, PLA2G2F, RPN2, BICDL1, SELENBP1, SQLE, CNNM1, ELF3, CYBRD1, TMEM38B, RPH3A, ZKSCAN1, TMEM176A, PGAP1
Column: 12883_2015_495_MOESM2_ESM.xlsx-Supplemantery_Material_Table_2-Gene_Symbol

Paper: PMC4654830
